Paper: PMC5488641
Source: Rummagene, which extracts columns of genes from supplementary tables. Genes are given as human symbols even where the study used another organism, and not in the table's order.

Column: etm-14-01-0267.nxml--Unnamed_2
Caption: whole blood (plasma) samples collected at baseline (before treatment) and after treatment by ELISA (**Table II**)  ELISA verification of candidate protein expression in response to the treatment of abnormal Savda in asthma patients with Uighur prescriptionProteinPRDX2CBP2MPOTGFβ1S100A7KRT6A
Genes (14): DNAI7, SAA2, KRT6A, CPB2, S100A7, RBP4, ACAA1, KRT2, KRT10, MPO, THBS4, PATJ, ANXA1, PRDX2

Column: etm-14-01-0267.nxml--Unnamed_0
Genes (5): S100A7, MPO, SERPINH1, PRDX2, KRT6A
